Gene lists read by software from the paper's tables and supplementary files (Rummagene). Names were converted to human gene symbols, whatever the organism studied; row order is not kept.

Genes (639): EFCAB6 SPATA31G1 AMY2B IDE VSX1 FAM169A RGS9 RTBDN TDRD7 RCAN2 ARHGAP26 TF EMILIN3 PRPH2 FAIM CCNE1 PRKAA2 RAB39A PCLAF SLBP EZH1 FBL FANCA ASPM VPS37C LMLN KCNB1 H3C6 ADGRA3 NT5E TJP2 DIAPH3 MCM4 SKA3 CAPS2 CLRN1 APLP2 CEP126 DAPL1 PODXL PRC1 WWP1 COPG2 BLTP1 SNCB TFAP2B IGSF21 RIMS2 LONRF2 INSM1 TRIM28 SRGAP1 GNAO1 E2F3 ZMYND19 NEFM LRTM2 GABRR1 E2F1 DNAI7 LRFN1 AGT MTHFD2 MACIR SLITRK2 MCM3 PVALB BSPRY SNX10 NDC80 TTC39C TIGD4 CNGA1 GLS OPN1MW2 TEX12 PCP4 HELLS H4C11 CPXM1 DEPDC1B EMC1 CACNG4 IKBKB ANKRD18A LIMCH1 NDFIP1 PAX6 CADM1 TMEM8B H4C13 DGKE CDKN3 CLUL1 CDCA7 POC5 HHATL DENND4A PRR11 RRH CNKSR2 SYNE3 SINHCAF PCARE SOX2 RRAS2 CA14 RGS8 IER5 IDH2 AAK1 GRK1 GINS2 H3C7 UNC13C MYCN TES SGMS1 GAREM1 OR6B3 MCM6 VAT1L STPG2 KDR BCO2 FGD4 KPNA2 ULK4 GSKIP ATXN1 CYP4V2 RRM2 PCP4L1 PDCD4 SATB1 NOXRED1 SNTB2 TMEM196 KBTBD3 EPHA3 CFI KLHL18 TMEM47 VASH2 SERTAD4 SLC7A2 CDK2 NXNL1 REEP6 DLG2 HMGA1 TMSB4X AKAP13 INTS7 PATJ SYK RARB DDB2 SLC29A3 GPX3 WIF1 CCNF ZBTB20 EML2 ATP10D NCAPG2 LGALSL ELOVL4 KCNJ10 TAOK3 LRIT2 AWAT1 PROX1 ALDH2 DIP2A CENPV FANCG BUB1B KCTD8 FSIP2 JUN CACNG7 RDH8 FAM13C GLUL EZH2 MIS18BP1 TPX2 ATP1A1 JPT1 ASPH BTG3 H4C4 CCBE1 SMIM24 PFKFB2 ARHGEF39 CKMT1B NAP1L2 SEMA7A EXO5 NPVF IFT46 OPN1MW SAMD15 PPM1G ATAD2 ADAM20 ALDOC RASSF2 SLC4A7 GPR137B GRB10 POLR3B ZWILCH ARL4C FGF1 GUCA1B PDE8B CKMT1A KHDRBS2 TSPAN14 TFAP4 MYB SLC24A1 NEFL TOP2A CENPM OVCH2 BRIP1 PKP1 WSCD1 NFIL3 CKS1B DSP STAC2 CYLD CABP5 BRCA2 PDE4DIP FABP12 F3 PCDH9 PHLPP2 ETNK2 CATSPER3 JAG1 FRMPD2 E2F7 TUBB PTPRU ZC3HAV1L LGR4 SLC6A1 H3C11 ST7 GPR155 B3GALT2 SPC24 PLK1 ARHGAP10 MYO5B UBE2C SLIT2 LIAT1 MCF2L2 RACGAP1 SLC4A5 GRTP1 CFAP70 UBE2T H2AC21 LZTS3 MGARP ANXA4 H1-4 GRIA2 RDH12 THSD1 SIK2 LBR SBK1 WEE1 EYA2 SLC15A2 RCC2 ABHD12B CENPF WDTC1 TCF19 BHLHE41 FSCN2 SERPINI1 GRM5 H3C13 CTPS1 SLC17A7 MYL5 MAP7 NEURL1 MFF HECTD1 ZNF23 NR2E3 RNF170 ANK3 MYOM3 BUB1 SMC4 GABARAPL1 ABCD2 PALS1 COQ2 KNTC1 TRDN GINS1 SH3TC2 TJP1 NRL ADPRM SYDE2 TSGA10 RNASE1 SNPH NUSAP1 KCND3 TROAP MKI67 LRRC4C BBS12 CPAP IGFBPL1 EPAS1 KCTD1 UNC5C DDB1 NEXMIF SORBS2 SERF1A GADD45G RNF150 GPR160 SNX30 HERC3 NOX4 KIFC3 TPM4 FHIP1A CFAP96 XKR9 SAMD7 SLC4A10 SPSB4 H2AC14 CFAP210 MAN2A2 HNRNPAB LNX2 FBXO32 EXO1 CENPU MANEAL EPB41L4A CDKL3 KNL1 GNB1 MBNL2 BTD VWA8 METTL2A CDCA8 H2BC17 LRP2BP RS1 SEC22B MT1M B3GNT5 RANBP1 ZNF43 CRYM CDS1 CENPI TTC23 THRA DDX39B CDC6 NDNF DNER CEP104 MCM2 ICMT RGR TOX OMA1 ROM1 CNTLN H2AC8 STK33 TYMS GNAI3 DKK3 ADD1 SLC38A5 RASGRP1 TMEM97 RNASEH2A COL28A1 FADS1 ACYP2 ABCA7 PDE6G LRRIQ1 RPL39L TFDP1 FABP7 ST3GAL3 WFDC10B SEMA3A PPARA PINK1 GFAP KIFC1 LIFR DMC1 INTU MCM5 MCUR1 CORO1C SAG IL18 SALL1 TEX47 MXRA7 RHO RRM1 ERO1B CABP4 ZPBP H2BC15 RPS6KA6 PPM1N DCT ARHGAP29 ASAH2 EBF4 NFAT5 CFAP44 ANXA6 CALB2 NRXN3 YPEL2 THSD7B CAPN9 SLC25A4 RLBP1 LSAMP HTRA1 SEL1L3 GABRR3 PLXDC2 RAB6B MSH6 DNAI4 ARHGAP11A DDC FRMD4B AMIGO2 ANKAR IKBIP ARK2N KCNJ14 H1-10 MOK CDC25A IMPG1 MCM10 GNG5B KLKB1 OPN1LW CATSPER2 ST6GALNAC2 LONP2 HLF CASQ1 CCDC146 NCAPH PDE6B CKAP2L TOM1L2 PKN1 ABLIM1 MID2 PCDH15 CNGB1 SPRYD3 SPOPL GLB1L2 CELF2 GOLGA4 DONSON CENPK PLCD4 PPP3CC ANK2 MYBL2 RMC1 MYO6 SDC3 HCN3 AHCYL2 ARL6IP6 UHRF1 CHAF1A UNG LCA5L RAD51AP1 NETO2 IGSF11 EPB41L2 DMD NFASC HK1 LPAR2 PIH1D2 KIF15 LRRC39 FAM111B PPP2R2B RAD51C NCOA3 CHST14 ILDR2 RXRG LMNB1 GNGT1 ABLIM3 AMY1A ANKRD37 CDH12 GPR37 SCAMP5 ANKRD42 OR5P2 PTP4A3 ENAH DNAH7 PPEF2 VASH1 MFGE8 SLC12A5 NEK2 PRSS35 SKA1 PDE6A VOPP1 KCNT2 MT1G GOLGA1 HKDC1 DSCC1 CDK1 EXOC4 WDR47 PRKCA TK1 EEF1B2 SLC49A3 BBX PPIP5K1 ESRRB GSAP ABI3BP GNAT1 RFC4 FBXO36 UCK2 BBS7 PPARGC1B KIF11 TLCD5 GTSE1 PBK TMEM215 NUF2 LRTM1 JPH1 SFMBT2 PPM1H CDC45 EEIG2 CEP55 SLC6A6 GUCY2F CDCA2 PAFAH1B3 FEN1 EFR3A NCAPG CNTN4 BCL2L13 DTL RMI2 CDR2 CASZ1 TMSB15A TOB1 BBS9 SH2D4A PRCD ARSG EVI5 USH2A WDR76 ATP11B GNB5 FAM3C ELMOD1 CENPH MCM7 CKS2 CP PLK4 SPRY2 NPTN LYST GJC1 PLA2G4C CKAP2 AQP4 CHEK1 NRG4 SAMD5 MMS22L TRIM59 LIX1 PLEKHG2 FBXO5 TNIK PRKCE
Column: iovs-61-10-2_s003.xlsx-Sheet1-Gene
Caption: upregulated genes and 580 downregulated genes were screened in the GSE110811 dataset (Fig. 1F; **Supplementary Table S3**)  Supplement 3

Genes (1874): LAMB1 NCOA3 MEGF11 SIPA1L1 PIP4P2 CLEC4G FAM229B JPH1 NPM3 PKD2L1 PRSS35 AMY2B HTR1F NECTIN3 KIF23 DYNC2I2 SEC62 ESCO2 DHRS13 ARL5B HSPA12A NONO ELFN1 PLCD4 EOGT HES6 COL16A1 RADIL MSRB3 SHTN1 TRIM28 FAM3C CD47 NFIB GOLIM4 PAFAH1B3 VAT1L CNN3 KCNA2 TAOK1 VANGL2 IGFBPL1 RAB20 MBNL1 SBSPON PLEKHF2 CAB39 POC1A GTSE1 PDE6G FABP3 RASGEF1A LONRF2 CHMP2B VPS37B BCAS3 MEX3A CDCA5 BAG3 CHTF18 SUPT16H DUT RARRES2 SKA3 HOXC6 NT5DC2 CDKN3 CTTNBP2 SH3KBP1 SMC4 TFPI GAREM1 RRAGC NR2E3 CENPF RDH11 SKA1 P3H2 RXRG ASF1B SEMA3A COL23A1 LRRN3 SIAH3 OAZ2 TMEM169 AMOTL1 SSBP4 DPP10 EGR1 TRIAP1 INHBB ARHGEF37 WDR76 COX20 SLC24A3 USP47 SINHCAF EBF4 SAG NAP1L2 HOOK1 ZHX2 DDIT4L KIF24 MAEL DEPDC1B GPSM2 ACTL6B DEPDC1 TLE3 CDT1 CENPQ OTC CCNB1 TCERG1L NRM RRH PCLAF VGLL3 H2AX SLC17A6 CAMK2D NRIP3 RBBP8 CMYA5 E2F3 TTK DCAF6 NPTX2 MYO16 PTPRR IER3 RHEBL1 ATP6AP2 TOR3A TGFBR1 RBMS1 TIFA NLRP11 PYGL PSMC3IP CCN1 ROBO2 HENMT1 RSKR SYK PPP2R2C FIGNL2 ELAVL4 GSKIP PSMC3 RASGEF1B KHDRBS2 DDX39A CGNL1 SELENOH DRC9 PIGB RAB2A PRIM1 IER5 MAP7 RBMXL1 LGALS1 CAD HEPH SLIT2 SNX30 SLC32A1 SKAP2 LRRTM4 AKAP12 DYNLT3 ATAD5 HMMR IDS LOXL1 FAM133A FABP5 LAP3 HADH CENPU SSR2 DTYMK ATOH7 CNGB1 TANC1 KNL1 SLC8A1 PPEF1 ZNF681 NEDD9 PPM1G FAAP100 ARHGEF25 ELOVL4 ADGRL4 YBX3 KCNH6 PARVA ISL2 STX4 DRD4 CCNE2 ORC6 C1QTNF3 ATRIP AHCY PPP1R9A DTL PRIMA1 PCDH9 CLN6 PTPN4 CDC7 FAAH2 KIF2C NEURL1B SYNDIG1 GFRA2 LITAF ITCH PRPH2 CCNA1 KCNIP4 MCM7 ASB8 PPP1R1A NKAPL H4C9 OMG HELLS KCNE3 CHL1 SERPINI1 ANK3 BRD10 KCNJ13 MAGI3 HNRNPA0 NR3C2 CACNA1H TCEAL7 PXDNL MAN2A2 FAM110B GRIA3 WDHD1 AQP11 FBXO21 TRIP13 SDC1 DBF4 ADGRV1 GULP1 GINS1 ELOVL2 CCDC14 BHLHE40 SYTL2 GLUL EVA1C POLA2 SGO1 RTL5 RIT2 SKA2 ALYREF SULF2 HMGB2 SNX8 SLBP ITFG1 ZNF367 LCORL ATMIN GNGT1 ZNF277 RFC2 NSG1 OPCML JAKMIP1 NTRK1 PFKFB2 RTL8C SLC25A33 KIF20A TBC1D32 LCP1 CLVS1 GPR158 CARHSP1 TEAD4 HMGA1 RBFOX2 TOB1 TSPAN13 NEMP1 RHO SGMS1 CRACD IQCK ECT2 IL6ST DCK ZNF37A C12orf56 ADCY3 TUBG1 USP2 FJX1 KNTC1 DISP2 MAGEL2 TUBA1C GADD45G GLI3 LAMA3 RTN4 UBR3 CASQ1 CNGA1 VWA8 PDE6A FANCG GRM3 TOX3 RBM11 CRB1 FAM169A NCOA1 ANO2 RGL1 PPEF2 ZC3H6 JPT1 FADS1 SYPL1 PID1 BRCA2 ABI3BP PJA2 TRPM3 BORA ZNF184 ROM1 SMCHD1 TENM3 CAPZA2 CTPS1 NALF1 FARP1 THBS4 PRPH FIGNL1 GDAP1L1 NANOS1 PGM2 ZNF91 CADM1 SULF1 RASGRP1 DCT S1PR3 DNAJC27 NUDT15 NDFIP2 ACLY FBXO5 SIK2 PAPOLG SEH1L FBXO9 SNRPA RPS6KA2 IGDCC3 MESP1 DUSP10 KLHL34 AEN PAK3 PRCD MDFIC PRKAA2 CDC25C CENPW MASTL H1-10 ZNF25 PAWR MTHFD2 SPARC CCDC186 TMCC1 CCDC88C GADD45B CHRNA5 NINL SLC39A2 PLEKHO1 DCAF16 LDHD SLC24A5 TMEM38B PTP4A3 CEP55 RECQL4 TP53I13 ITM2A E2F5 PAQR9 LRFN5 PCYOX1L NPFF CFL2 MT1H DOP1B ALDH6A1 COLEC12 TOB2 BLM ZNF385D EIF4A3 TEX30 UBE2C PPP1R3C COL9A3 OLFML3 KIF4A ADAMTS1 WDR17 TMEM237 PTBP2 PURA CYRIA MYO1B DDB2 LDOC1 CCNB2 CRIP1 EPCAM DDX21 KCNAB1 HMGN2 MYBL1 LRFN2 CCDC110 MYBL2 RNASEH2A PAICS MAP6 H2BC9 AEBP1 REPS2 PIPOX SERTAD4 ANKRD6 AP3D1 UBE2H GATB E2F7 RAD18 PLXND1 METRN CEBPD MAP3K8 DLG3 NEUROD4 UBE2L6 ATF4 YAP1 LRTM1 CKS2 S100A13 AIPL1 ANKRD37 PGAP4 MGARP CABP7 SPOCK1 GDF10 SLC22A15 SYTL4 EYA2 SPINT2 TBC1D9 NEFH FAAH IKBIP DSP STMN1 GRPEL1 PLA2G4C USP16 ABLIM3 DLL3 BTG2 MZT1 EXOC6 ZNF12 MPC1 DPP4 QPRT EFEMP1 KCNK1 PDPN YPEL1 RAD54L MT1G GUCY1A1 ESPL1 ORC1 LGALSL MGME1 SCAPER RGR SLC20A1 BMAL1 FOS GABRR1 RBMX2 CTNNA2 GPM6B TOP2A EDNRB IRX5 PODXL2 UBE2G2 NEFL ARHGEF26 ACYP1 PLAAT4 SMIM10 GSAP NCAPG PCSK5 CAMK2N1 NR2E1 TP53I3 NEK2 CCHCR1 GPC2 SERPING1 FN1 ADRB1 NEDD4L ZC3HAV1L KIF21A TAF5 ETNK2 KLHL8 THRB EID1 HSD17B12 IDH2 ONECUT1 TCF4 OSBPL1A LIFR UFSP2 RASSF4 HOXC4 ANXA6 GNB3 DSN1 PVALB ID3 NOM1 TBX2 AKAP11 BMAL2 CHST9 CDC45 CEP126 DNA2 NDUFA5 CENPE ZFP36 GABRB1 DENND11 TRIM52 VASH1 B3GNT2 TNIK DNAH2 BAX TMEM215 CALB1 EXO1 FBXO2 NXPH1 FEM1C ZDHHC23 FLT1 TMEM243 CORO1A SEMA3E GRM8 RHOQ CENPL SEC14L2 PLAAT1 NDC80 GRM5 CYP2J2 SCG3 TOX TEX15 PAXIP1 SNX9 FGD4 BRCA1 TMTC1 CHGA DDR2 ABAT BLMH COL4A1 STXBP3 ZNRF2 MZT2A ULK4 NQO1 TTN BACH2 PRDM13 FBLN2 NPVF FZD8 ATAD2 GNAT1 FADS2 ENTREP1 ENO3 UBL3 PKDCC HJURP CENPV KIF26A ANXA11 TMT1A KIAA0232 RNPC3 MIDEAS CAP2 ERLIN1 SLC13A2 CNTN4 VSNL1 ITGA8 MT-ND1 CASP8AP2 RGS7BP IMPDH2 ABCD2 NRTN KCNC2 COG7 CDCA4 CBX1 MCM3 EXOSC5 RCAN2 MINAR1 CDKN2A NUP210 DDC EFR3A MATK LZTS3 LBHD1 CEP57L1 CEP131 EXOC8 SNX10 CLUL1 SCG2 ZNF804A SEZ6 MPP3 PPAT PRELP PCMTD1 CKS1B C7orf33 NFE2L3 GINS2 TMEM163 LMNB1 SLC7A11 NUP85 TMSB10 ADAMTS5 HSD17B2 BCO2 ISL1 NR1D2 NFIA GCC2 RASSF2 GLYATL2 CALB2 GPC3 COL18A1 USH1C PLXDC2 ZNF432 OTULINL LMNB2 GRIP1 TMEM232 CIP2A GADD45A PIWIL1 FANCL TMSB15A NOP56 CEP152 TJP3 EPB41L4A PNRC1 SMIM14 RAB18 RAP1GAP MFF SAPCD2 CXADR RANBP3L G6PC2 GALNT15 PDE6C NEFM BCL6 BDH1 CHST2 CDH12 CAMK1 ZNF106 TAFA2 HES1 SPP1 TFDP1 ZPBP METRNL KIAA1671 HSPA4 GALK1 ALKBH2 OLFM3 KLHL18 DARS2 ME3 HOXC9 TRIL ASAH1 GGH GABARAPL1 THOC6 GRB10 NUSAP1 IFITM3 ABHD3 TYMS TPRG1L TCEAL3 TNC PRMT9 SHCBP1 FUZ EEIG1 CCDC9B BLVRB TIGD3 MAGOHB CBLN1 THSD7B TPD52 GEMIN6 TXNIP RNF13 RAD51 TSC22D3 KCTD8 CDC20 RFC5 IMPA2 SLC6A6 LRRC39 MAD2L1 ABCA8 ARHGAP24 TRIM59 GMNN RRM1 GOT1 SLITRK2 GUCY1B1 LIN28B TSPAN4 PEG3 LMO3 SMC2 RRM2 VIM MTFR2 TAFA3 PPM1K HOXB7 EMC1 SPINK8 CENPA RNF150 ARL4C QSOX2 LRR1 ZFP69 MB21D2 CORO2A PLPPR3 FGF13 TNFAIP3 SMC6 RIMS2 KDM1A KIF20B ACTR3C KCNT2 NRXN3 ACOT4 AURKB COL24A1 SASH1 PRC1 LAMA2 RAB6B KCNJ2 CNKSR2 NOX4 ZNF311 PLGLB2 KIF3A NCBP1 CDS1 TPD52L1 CRABP1 HOXB2 TCF19 TMEM121B MAN2B1 LRRC20 FXYD3 USO1 ETV5 MARCKSL1 NNMT CHURC1 SC5D PEBP4 SPIN4 CARTPT ITGB3BP GSN PDE5A ZBTB20 AMMECR1 GOLGA4 BID ONECUT2 IL20RA CUX2 DDO NMU CCDC8 SLC7A14 TSPO PHPT1 TLCD5 MCUB SLC15A4 NME5 MEIS1 CALY PRDX4 STOX1 PRIM2 FDPS FAM174A CLDN23 BFSP1 ANP32B GEN1 NASP CPEB4 SORBS2 CELF2 NPR2 LMO7 GPR137B FBLN5 KNSTRN MEX3D ZWINT POGLUT3 NKD2 UFL1 NDFIP1 CACNG2 SHD RPL39L CCDC138 BCL11B TRIM32 ASTN1 TPX2 TPRX1 CAV2 VSTM2B AMIGO2 GLB1L2 IGF2BP3 PIR BUB1 EPDR1 HLF GRM6 PABPC4L C5orf34 BMPER BEND6 TNFRSF10B ATXN7L3B SAMD7 NUDT10 TDRD7 TMEM123 NDST3 PLEKHB2 TSPAN14 DRAXIN SPHK1 JAG2 DOK6 POLQ PPP4R4 USP44 MID1 DPYSL3 MCM2 NCAPD3 PAM WASHC4 BLOC1S6 KMT2C SEMA7A HECW2 KPNA5 TDP1 RNF183 BBX TIMM50 SOBP RAX UNG SGO2 ST8SIA2 PROX1 SMPD3 PXMP2 SERPINE2 ID1 SHMT2 C7 SUSD3 MTHFD1 DEFB119 NR3C1 MANF ZNF654 ZNF83 HAUS8 MFSD6 NUDT1 IGSF21 MACIR DSCC1 TRDN PIF1 LRP2 MCM6 SOX9 PLTP SGCD BUB1B SYDE2 TMBIM4 SPC25 RNASET2 LAMP5 TES STAC2 ST6GALNAC2 SLC35G2 APCDD1 SLC66A3 TMEM200A SPC24 CCDC34 PEX7 MNS1 SPRY2 DHFR TMEM132E EEF1B2 HPDL POLR2H ALG8 MCM10 NUP155 MAPRE1 KIAA1549L TEKT2 SP5 PLCXD1 CAPS2 CPAP OAF DENND4A CARM1 CCS GNG13 SGIP1 DOT1L B4GALT2 KLKB1 ZNF700 CDCA8 IQCB1 SRSF12 PRKCA ADD3 TMEM196 MMP9 ZIC3 RAD51AP1 CHEK1 DAPL1 GUSB OLAH BORCS7 POU4F1 CRYM PIK3CA NCKAP5 CITED1 ARHGAP42 LRRC4C DOCK8 PLSCR4 SALL1 ID2 WAPL SYNPR SLC4A7 ST6GAL2 PLK4 MECR STRA6 HSPA2 CACNA2D3 BLTP1 MTUS1 PLEKHO2 RLBP1 MCM4 JAM2 B3GALT2 ROBO4 LPAR2 ZPR1 THOC5 CCNA2 SHISA3 NEBL PSD3 KPNA3 MANSC1 DNER PHYHIPL GPX1 ZNF711 USP46 MEF2C PLPPR1 GNG4 BMPR2 BIRC5 ARL3 AURKA SECISBP2L DLGAP4 CORO1C CAV1 SCN3B TRNP1 ENTREP3 LRRK2 MFGE8 SLC4A8 CENPO RYR3 NCAPG2 NUDT14 SH3BGR HTRA1 ENTPD4 SLAIN2 REC8 GAS1 KLF11 SIGIRR CEP43 FAM111B AASS TMEM47 INTS7 RCC2 C1orf141 MEX3B CNKSR3 CDC14B SLC5A11 PLCL2 SEMA6C ACTL6A DUSP5 NOL4 AKAP5 MNDA NCAPH2 KRABD2 SNPH EME1 DCTPP1 RYR2 COL11A1 CRMP1 HAUS5 SLC37A4 GALNT7 RBM38 MITD1 DEK BBS9 CPSF3 REEP6 BCAT2 LGALS3 SVBP E2F8 WIF1 KIF14 CBR1 EFNB2 EPB41L2 GALNT12 SOWAHC TMEM44 MMS22L MAN1A1 DCDC2 VANGL1 TMEM158 TM2D1 CENPM CXCL14 GMPS TAFA4 CADPS2 PBX1 TRIM47 TFAP2B PDE4DIP ZNF92 BTG3 HOXC8 RDH8 TSPAN9 NANP CABP5 DERL3 TP53I11 ARID3A HMGCLL1 KCNJ16 HBB AMD1 CNTRL MID2 ECEL1 CCNI SLC6A1 NDRG4 PRKCZ RTKN2 CD320 SLC16A6 KDR ANLN NUP107 GABRG3 PCDH8 TMEM151B CDC25A PPP3R1 MBOAT2 MYO19 CBR3 LBR UBE2QL1 ELOVL7 CMTM4 GPR19 BHLHE41 KIF5C AHCYL2 UBXN4 STAT3 FAM13C HLA-E GPX3 GJC1 FMN2 TENT5B POLD1 PON2 E2F2 RCC1 GNB4 DNAJB14 KIF11 MELK CPXM1 SFXN1 ATAD3A APOBEC2 NMRAL1 RAI2 TLE6 CYP4X1 EEIG2 SPON1 CLTB PBX4 CCDC85A NCAPD2 ATP6V1A CNTN3 PPARA SEMA6D NUAK1 TIGD4 KTN1 B3GAT2 SMIM20 MSH2 TRIB2 TMSB4X GSG1L ALK PCYOX1 RINL RNASEH2C GINS3 CRIM1 CENPN NRL SCN1A H2AZ1 CHST14 SNTB2 FGF14 UBE2S KRT23 DCUN1D5 STAC SNRNP25 KIF15 NLGN4X LHX2 HHEX EFHD2 NUDT11 KRT222 CNTLN MPHOSPH9 ETFRF1 E2F1 MIB1 EBP ST6GALNAC5 TUBB PKP1 USP10 LRIT2 RBPMS2 UGCG RASA2 ZNF791 MAL ABCA4 MYC SIX3 FBL RAD51C ARHGAP5 CABP4 FOXN4 GLRA2 PRDM4 FAIM C9orf40 CLIC1 CLIC5 POU4F2 GRTP1 SLC38A5 PRDM1 GPR160 ABHD12B ADD1 PPM1D B3GALNT2 SAAL1 CCSER2 ABLIM1 PTPRT FABP12 NAPB OR6B3 SSRP1 KLHL4 MGST1 MICALL2 FBXO32 PLPP3 MAD2L2 TMEM37 EDA2R TYRP1 NPR3 GNGT2 PCP4L1 CMSS1 HAUS1 ENAH PLPP2 ILRUN MPPED2 IFI35 NUDT7 ZMYND10 DENND2A CHEK2 LSAMP TFAP2E SPA17 MSH6 DUSP2 ANKRD11 KLHL35 FOXN3 DSCAML1 GNAI1 DYNLT1 EZH2 SBNO1 SLC4A10 NETO1 RETREG1 CDIN1 RNF138 CCDC91 RSPH3 CKAP2 PTN SLC15A2 ARL13B BAIAP2L1 KCNJ14 GABRA1 SAMD5 FEZF2 FAP EGFLAM PANK1 CCDC15 A2M BTG1 PPM1B OLFM1 NR2C2AP PHACTR3 LRP10 CHAF1A GALNT1 PPP2R5A COL22A1 MOB3B KCNK3 NLGN1 MND1 LAMP2 RGS16 CACNG4 ZC3HAV1 RARRES1 DIPK1C FANCI CDC6 PPM1H MNX1 PLAAT3 CLPTM1L TCEAL6 CLRN1 ZIC5 NHP2 HDDC3 ADGRA2 LOXL4 LDLRAD3 TKTL1 LSM7 PMAIP1 PDCD4 TMEM97 DIO2 ZPLD1 ZNF708 NNAT FREM1 FEN1 VRK1 PPP1CA EIF4EBP1 EFS TOMM5 RFTN1 PDE6B POLA1 PIP5K1B EFCAB14 YPEL2 VSX1 CREBRF DLGAP5 SLC29A3 PCSK2 DKK3 TMEM106B RELN ASCL1 UHRF2 FGF9 CCDC71 TRIP6 POLD2 KIFC1 DUSP1 MAGI2 MYB DOCK10 ENDOG PRICKLE2 DYNLT2B GPR37 PPP2R5E CYLD CDK5R1 CTSZ SH3BGRL GNAO1 NFE2L2 RSF1 STAMBPL1 RCCD1 PGF LYRM7 EIF1AX ERCC6L NPTX1 COLGALT1 ZDHHC12 MKI67 NCEH1 ME1 BAZ1A KLHL14 HAND1 DTX4 MYCN NTM TF HIBADH RTTN KCNS2 KCNB1 UBE2T MIS18BP1 SLC26A2 KIAA1586 RAC3 ANKRD35 UNC119 SYTL1 CKAP2L NXT1 BBS12 CDCA7 HCN1 VXN MCUR1 FLRT1 RORB KIRREL2 ATL1 MDGA2 PSMD7 TOPBP1 FAM20C RDH10 FBXO16 ZMYND19 KIF18A PKN3 PAQR8 DOC2A FANCA NT5E CIRBP SACK1D CP MXD3 GGCT RPS21 RTL8B SIX6 TPM4 FZD5 ARHGAP11A ANXA4 PRKCE PHF19 GMNC PCNT NKAIN2 SOX8 FOXM1 RBP4 LUM ILF2 CADM2 SAMD11 PRPS2 SLC25A4 AUNIP MYO6 AKR1C1 TRIM71 BOP1 ENC1 SELENOM ADGRB3 FABP7 CCNE1 EBF1 MYCBP2 LIMS1 TTF2 VAV2 CDCA2 N4BP2L2 ARHGAP26 ATP6V0E1 CARMIL1 NUF2 RMI2 MORC2 FRZB IGFBP2 ITGB1BP2 BCHE MAPK10 DPY19L2 ODC1 NRSN1 CEND1 SNRPB SLN NRROS QPCT CITED2 ANKRD12 UBA2 GSTA4 CXCR4 DONSON MTHFD1L PLPBP CD14 BBOF1 IL18 CFAP36 SAC3D1 PEBP1 GASK1B FAM107B GPR12 TSEN54 FADS3 DIAPH3 NAV2 CHRDL1 CCDC136 KYAT3 TTC39C BARD1 ASPM SACK1H AHNAK2 PLCB1 UCK2 TCF15 TEX261 HMGB3 MOXD1 DOK5 RAB31 MPRIP ALDOC ATG16L2 ZNF239 APLP2 ARHGEF3 CENPH RPAP2 SOCS6 UNC13C DNAJC3 KIF22 NEXMIF ENPP5 SLC15A3 PABPC1L SYT1 FTH1 F3 RACGAP1 OXR1 ANKRD33 PRKCB STK35 RHOC TNRC6B ZFP2 TIAM2 PNMA6A DZIP1L UHRF1 MAST3 NDP BCLAF3 OIP5 UGT8 SYBU ZNF540 CEMIP2 CCDC184 CHAF1B DNAJC19 SEL1L3 CDCA3 NFAT5 PAX6 MTTP SLC44A5 TMSB15B KLHDC8B SLC60A1 H2BC5 LSM2 ARHGAP28 PHTF2 AK7 MTG1 TEDC2 PRDM2 DCLRE1B FRMPD4 VKORC1 DYNC1LI2 SLF1 MARCKS SH3BGRL2 ARHGEF39 RAB9A GNB1 PAK1 TOGARAM2 DKK1 PLCH1 SRGN DECR1 RNASEH2B KCNJ10 PPP1R14B SEMA5B VDAC1 ARRB2 DPYSL5 SIPA1 TK1 VASH2 TAX1BP1 THUMPD1 ZWILCH SPRED1 ABCC4 IGF1 PNPLA4 NAP1L3 NTNG1 SOWAHD PIMREG AFF3 USF3 DGAT2 TFPI2 ARID5B RIPPLY3 PCDH7 NRXN2 RASD1 CCDC82 FEZ1 SLC7A3 PCOLCE2 TRAF5 LIX1 RALYL CA14 CRK PDE8B FHDC1 RAB29 AVPI1 ADGRL2 KLF15 INSM1 TRPM1 EMP2 CDKN2C GCH1 SAE1 SOX11 PLOD2 ZNF273 CDK1 CREB3L4 PCP2 PAIP2B FUT3 NBEAL2 HMGN5 CA11 TIMELESS PIK3AP1 YPEL4 CFI ITGA7 CCDC60 CENPK POLE2 WEE1 ITGA2 MAP3K5 ABHD17B NUP62CL NUP188 CCNF PTPRK KRR1 NKX6-2 DEGS1 IGDCC4 IGIP HIGD1A AIFM1 TRPS1 RBM10 TTYH1 TEX2 TIMP3 DBN1 EGFL6 PPARGC1B TAOK3 PARPBP TAGLN3 STIL PERP HHATL CCND2 S1PR1 RALA FAM135B HAUS4 VSX2 IL15 ZNFX1 IGF2BP1 SELENOP AGT AHR CEP104 SLC24A1 NT5M WDR5 PPIA SOX4 MYLK PBK DYNLRB2 ISYNA1 ZNF726 ADIRF GRIK1 ATP10D AQP3 FGFR3 NUP62 ASMT C18orf54 SPAG5 GRIA4 PIK3R1 ELAPOR2 LHX3 POLE TJP2 LIG1 ARL6IP6 DAO NDNF PIDD1 P3H1 HKDC1 FBXO15 SUSD2 SLC39A12 FBXO25 BAMBI MAP2K6 ST3GAL1 QDPR PLEKHG4 PPTC7 IGFBP6 CPM EPAS1 SLC1A6 CCDC66 HNRNPAB
Column: iovs-61-10-2_s002.xlsx-Sheet1-Gene
Caption: upregulated genes and 1007 downregulated genes were screened in the GSE97508 dataset (Fig. 1E; **Supplementary Table S2**)  Supplement 2

Genes (1101): DPP10 SDR39U1 PREX2 TIAM2 HEY2 GAD1 SYN1 MYCN ISL1 ZWINT SPINK4 STX1B ECT2 MACIR TMEM123 TMTC1 ZNF730 RARRES2 RASSF2 TMEM97 OR5P3 SYBU NRIP3 PTPN4 ZNF704 LRRN3 REPS2 NR2E1 KNL1 WSCD2 CDK1 PGM2 MGARP RGS8 LRRC7 MSRB3 ABCC4 ZNF385A LRTM1 ASPM COX5B MAGI3 ARHGEF26 CDC20 SNCB VXN P3H2 TPX2 RFC3 LIN28B SHISA5 SLC7A8 FBL CTPS1 FAM151B SLC4A5 FAP SCG2 EFEMP1 VIM TMT1A PPARGC1B CRYAB MAPT IFI35 HOXB2 HHATL PCDHA2 DCT CHEK1 CLVS2 ABHD12B ERO1B POC5 SELENOP EPHA3 CRABP1 LEMD1 ZNF791 TIGD4 ADGRL2 NEBL BBS12 HSD17B12 VSX2 TJP3 TTK FABP3 NDP FRZB GJC1 CDC7 RASGRF1 SMC4 E2F7 TEX14 CADM3 HELLS RYR2 RDH10 LACTB2 DEK FRMD5 POLE WEE1 NMNAT2 ENTREP1 MIB1 KCNAB1 PLAAT3 CHAF1B TMPRSS11E FXYD3 EZH2 PVALB AKR1C3 LRRTM2 TSPAN9 CASZ1 NR3C2 PHF19 NDUFB6 KCNH7 ARID5B TSGA10 MAPRE3 SLC39A12 CD200 ARHGAP11B ELOVL2 TMEM47 RANGRF RMC1 FAM174A KDR AVPI1 PLEKHG1 ANLN HECW1 SLCO4A1 MIS18BP1 NT5DC2 FANCL WDR76 DRD4 NEK2 FREM1 TNIK THAP10 H1-4 ANXA6 MAPK9 KIF20A OR2B6 POLH CPXM1 PATJ FANCI GRID2 TRPM1 LMO3 DNER CRIM1 STRA6 FAM135B PPP4R4 KCNIP4 TPP1 FEZ1 ST3GAL3 RGR TF ELMOD1 ISYNA1 FAM110B KLHL13 WIF1 KCND3 PCSK2 GIPC3 NLGN1 RAB6B PDE6A RAB3C PTPRU GATB ARHGAP26 TRIM59 IDS STAC KGD4 CDCA7 CEP152 NDUFA6 AKAP13 SFT2D2 PRPS2 NOVA1 PLK4 CPA6 FABP7 AKAP12 RASGRP1 CENPF HNRNPAB PPTC7 DSCAML1 RELN ANO5 TPR CDC42EP4 NDRG1 SPATA18 BMPER KIF23 SCD DIAPH3 CPNE8 CAV2 AK5 BMERB1 GLYATL1 EEIG2 PIP4P2 AMMECR1 PAX6 DGKB GAS7 CDKL2 SLITRK2 PBX1 FOXN3 EZH1 METTL24 POLB DCN STK39 DCDC1 PTPRD DDC B3GALT2 KIFC1 WSCD1 PDE12 PKP1 DAPL1 UQCRQ GALNT7 MTHFD2 SLC26A8 LAMB1 KCNJ3 ABI3BP CCDC136 PLA2R1 RCAN2 GPR155 NUP155 TTC39C PRKX PPFIBP2 SYK GINS1 SDC3 WDHD1 EDA2R QDPR IFI44 RACGAP1 TFPI R3HDM2 NALCN PARPBP BCL6 GABRR1 NEFH CMTM4 DIO2 FANCA CTNNA2 CCDC80 CYB5R2 CCNB1 SLC1A1 H2AC4 PEX14 CRACD TFAP2C TRDMT1 PRR11 H2AC16 RSU1 CLUL1 HSPA12A REEP6 OLFM3 ANAPC15 EFCAB6 ZNF679 TRAPPC1 CYBRD1 NFIA CAD HMGB2 PTPRG FTH1 H3C11 FAM111B FSCN2 HES6 RAB39A SLITRK3 MBNL1 NETO1 PHACTR2 CPM KLHL1 MET CDCA7L BFSP1 CEP55 OPCML BBX SLC26A2 ARHGEF3 PCDHA1 TMEM163 MANSC1 TEX15 THBS4 ZC3HAV1L NXPE3 PAM LIN7A CCSER2 OR14A16 SLC17A6 GPC3 AHCYL2 INPP5A SLC24A1 KIAA0513 EYA2 AFF3 KIF18A KCNJ13 DOK5 PDE7B CENPU LRIT2 KCNMA1 PADI2 SERINC5 KCNIP2 BAIAP2L1 PDE6G FAIM2 PPAT KHDRBS3 HPCAL1 TENM1 MCUR1 ST6GALNAC2 AMIGO2 GLI3 SHCBP1 UCK2 H3C6 CABP4 ANK3 SLC29A3 ATAD2 BICD1 MT1G CHRNB3 HTRA1 ABCD2 NINL H1-5 CCDC141 NOS1AP UNG STC1 ST3GAL1 KIF15 CRY2 SLN RBFOX2 CPNE6 PARP8 FRRS1L TCF4 RNF180 ETNK2 KIF5C HHIP SFMBT2 TGFBR1 PNP PLCB4 TMEM196 OR5P2 KIF1A PGM5 ATP6V0A1 STPG2 UST PRKCA MRAP2 SLC44A5 EMB RAD54L CHL1 KIF2C CLIC5 KIF20B GPR12 PCOLCE2 LUM PHF24 DUSP1 BMAL2 QPCT PEBP4 ZNF300 CDCA4 TJP2 GABRR3 CNGA1 ATAD5 KNTC1 INTS10 ZBTB4 PARM1 CFAP54 RASD1 DMD PCBP3 DCC PPP2R5A KIF4A VSX1 ABAT STIL TRAF5 PRKAR1B USP46 MMS22L SNTG1 VAT1L GLUL FEZF2 NDNF ZNF487 CA5B ZC3H6 PDGFRA GABRE SGMS1 CABP1 AHNAK2 REEP2 SYDE2 VIPR2 SERPINA3 GFRA2 TFAP2A TNFAIP3 SLFN12L SEL1L3 SLC6A1 SYNPR ALDOC GABRA3 NGFR PCLAF MAPK10 PPP2R2C COX7A1 OR1N1 RGS7BP H4C9 PPM1K RIC8B SLC15A2 ACLY CABP5 MKI67 SYNE3 ENAH CPEB3 TTN MYO1B BSPH1 CACNA2D1 H3C12 GEM PRIM1 ATP2B4 SH3BP4 IDH2 NTNG1 DIP2A GRIN1 PPP1R3C TUBB HKDC1 MINAR1 RGS16 OTULINL SMC3 GAS2L3 PDE8A NUF2 BCKDHA SLC41A2 DOK6 NAAA YPEL2 AKR1C1 FRMD4B PCDHB2 SULF2 FN1 CDKN2C CNTLN BCHE PRDM5 STXBP5L NDC80 DDIT4 RPE65 DYNC1I1 KIT PAX5 CFI SPON1 AKAP5 NFIB SCAPER ABHD3 AMER2 KCNA2 LRRC4C PDE1C NSG1 NQO1 DDX6 SLIT2 CYP2J2 DNAI4 GABRB1 ENC1 PPEF1 UBE2C CAPNS1 DCXR GRIA2 SLC15A3 ZNF804A TMEM37 GRIK1 CBLN2 KIF11 MAML2 RPH3A SKA3 RIMS1 VWA8 KCNH5 RAPGEF5 MCM7 SPATA7 SV2C GRIA4 PIGB ME1 CENPA PEBP1 SAMD5 KLKB1 GLRA2 SULF1 GPM6B PIP5K1B RALA SLC12A7 NKAIN2 TOP2A VAMP2 CLTB TNFRSF10B LHX3 STXBP5 TBC1D32 EML2 CHAF1A BAZ1A CASQ1 TMSB15A CPAP KIF5A BCAT1 NPY1R DNAAF11 PRELP FOS CLVS1 AEBP1 GNAO1 ENPP5 VSNL1 NPVF ULK4 TCEA3 PRICKLE2 TMEM130 GPR158 PLCB1 EFNB2 LSAMP ZC3HAV1 TCF19 CDC6 GAD2 RXRG SALL1 MPP2 S1PR1 EBF1 BRINP1 SLC32A1 RGS7 CYP4V2 LRRK2 PCSK1 CACNG3 SPP1 SPAG7 GSAP JRKL KEL B3GAT1 SLC22A17 SH3TC2 TLL1 PLCXD1 CIP2A SESN3 IGFL4 ABLIM1 KCNJ2 CCND2 CXCL14 KLF11 SMC2 TYMS CDCA5 MAB21L2 EPB41L4A IQGAP3 CCNF BEND6 GUCY2F CHRDL1 PTPRK BCL2L13 ARRDC1 CALB2 CDC25A GABRA1 DKK3 ANO10 SEMA6D NAV3 SAMSN1 RETREG1 SWT1 DPP4 AKAP6 RDH8 MDGA2 GRIK5 IGF2BP3 F3 PROX1 TMEM237 DAO FUT3 C7orf33 RAP1GAP GAREM1 BUB1 H3C2 CCDC60 GRM1 CDS1 CYLD SGO1 RAB3A OR6B3 MCM5 CFAP36 GABRG1 IGDCC3 CNKSR2 LRP1B B3GAT2 DTL UNC5C C5orf34 DNAH2 TSPAN14 PLK1 NDUFV2 ASF1B CALB1 ELAVL3 AURKA TANC1 GRIA3 CASP6 MCM10 DCTN6 CNNM1 PDPN GPR37 APBB2 SLC60A1 NEIL3 PLXDC2 KRT222 TENM3 FHIP1A SMC6 GNG3 ERCC6L BARD1 USP49 BCO2 HMGB3 EXOC6B NEFM CENPE KCNJ10 ZWILCH SLC4A10 CNTN4 DLGAP5 NEFL GUCY1B1 HES1 NT5E GLB1L2 LYRM7 NDRG4 CEP70 LIX1 RRH CACNG4 MID2 ARHGAP11A CCNE2 RNF152 CHRNA5 KIF14 CXADR MAN1A1 EPDR1 SLFN11 SLC8A1 TAFA3 MSH6 MND1 PLCH1 ALPL APH1B SLC7A11 SPAG5 ORC6 PCYT1B B3GNT2 SGIP1 FRMPD4 PCDH9 ETFRF1 FZD5 LBR SGCD OVCH2 CDH8 CFAP44 LMNB1 SLC7A5 ZIC1 CA2 PDE5A DOCK10 F2R ZC3H12B MCTP2 TACC3 SDHB ESCO2 DEFB119 EOGT SORBS2 PHYHIPL TRDN NKAIN3 RHO E2F8 SLC35F4 GALNT8 KCNK1 PRKCE NCAPG2 PCDHB16 CKAP2L JAM2 GALNT15 CCDC91 UNC13C RARB BRCA2 DIPK1C CENPK C15orf61 CYP4X1 SPC24 TRIB1 SPOCK1 SOSTDC1 GABRB2 EXO1 SPRED1 CCDC88C NAP1L3 CDCA2 ISOC1 MTUS2 ACSS3 IGF2BP1 MBNL3 MCM6 PLPP2 SLC1A3 SEMA7A PYGL SERPINI1 TACR3 LAMP5 LYRM9 RTL8C CDC25C ARHGAP24 NUSAP1 NPR3 ZNF83 LAMA3 TUBB4A PPARA NFIX SMPD3 PDE3A THRA CENPL HENMT1 BTG3 STOX1 TFAP2B ASIC1 ESPL1 SMIM24 TOX TRMT9B MCC FUNDC2 RYK FAM169A MELK EDIL3 ROBO2 SEMA3E DNAH7 CLRN1 C1QL2 PLAC8 GSTM5 PPA2 DEPDC1 RAD51 FAIM ZNF14 TAGLN3 NUAK1 CACNG7 THRB GTSE1 SPRY2 REPS1 GPR137B LDLRAD3 ASRGL1 TSPAN11 DGKI CCDC7 MAGI2 PRKCB CDCA8 DMC1 ZNF483 STAC2 KITLG CTCFL MTA2 SH3BGRL2 ARSG DRD1 CDH12 TSPYL2 CYCS REEP5 PITPNC1 TMEM109 DNAI7 THY1 RNASEH2A CADPS2 MKNK2 BRIP1 PRDM8 TSPAN18 SPOCK3 CDON SGO2 KCNJ14 SYTL4 C12orf56 RBP4 KLHL14 PLPP3 RAD51AP1 MICU3 FOXM1 DGKE VAMP1 SLC7A14 PODXL TGFB2 CARTPT PRDM1 HEPH NFU1 TRHDE FGF9 TRPM3 SAT2 CDH7 ZNF699 DEPDC1B CFAP43 PTTG1 POFUT3 TICRR PNMA2 IL18 ATP1A3 TMEM215 PCP2 CENPV CBX5 LRP1 CA14 NPFF ESRRB CTTNBP2 MAP3K5 BST2 CENPO CCNB2 MED12L CNTNAP4 PRSS35 SGTB HJURP GRM3 CAMK2N1 PRC1 FBXO32 G6PC2 SLFN13 GPX3 RFTN2 NTM ABCC9 RAI14 HMGCLL1 SEMA3A SCN7A RALYL SRGAP1 PNRC1 LOXL4 BMPR1B GRIA1 NAP1L2 CAP2 POLQ SOX4 ELOVL7 DYM XRCC2 SLC38A5 GNG4 CALM1 H2BC14 NASP TOX3 TBC1D9 RRP1B ABCA8 FANCG GNAI1 PARVA HTR1F SNTG2 KHDRBS2 HLF GPR85 CHRNA6 UNC79 CDC45 CDKL3 KCNJ16 ASTN1 GULP1 RTKN2 KCNH1 DNA2 BACH2 ZFAND6 FGF14 LITAF CYB5D1 MCM2 SLC24A3 ST18 NCAPH RLBP1 MASTL ADPRM EMP2 MID1 GEN1 JUNB RASSF4 CHRNB4 HMGA2 CRYL1 GABRG3 THSD7B EGR1 MFGE8 SPOCK2 FBXO5 MYB MYBL2 PDE8B PBK HSD17B2 SLC24A5 CP PPEF2 SPRED2 SCN1A IFITM10 UBE2T MDGA1 PAK3 GNB4 RRM2 ATP13A2 ETV5 LRRTM4 SOBP NCAPG PFKP NLRP11 KCNT2 LONRF2 CACNG2 TXNIP PRAME FAAH2 ECEL1 JAKMIP1 MCM3 A2M SERTAD4 GRIK4
Column: iovs-61-10-2_s001.xlsx-Sheet1-Gene
Caption: upregulated genes and 770 downregulated genes were screened in the GSE24673 dataset (Fig. 1D; **Supplementary Table S1**)  Supplement 1

Paper: PMC7441337
